Paper: PMC8787740
Source: Rummagene, which extracts columns of genes from supplementary tables. Genes are given as human symbols even where the study used another organism, and not in the table's order.

Column: 40594_2021_Article_323.nxml--Unnamed_4
Caption: allocated codes to the journal articles related to the article's research discipline (see Table **1**)  Codes and descriptions for classification of the journal articles included in the reviewCodeSCUSTUGPGTSMLND
Genes (5): ERMAP, JUP, NDP, TBXT, THPO
